Gene lists read by software from the paper's tables and supplementary files (Rummagene). Names were converted to human gene symbols, whatever the organism studied; row order is not kept.

Genes (7): ALKBH5, FTO, HNRNPC, IGF2BP3, METTL3, WTAP, YTHDF1
Column: 12943_2022_Article_1680.nxml--m
Caption: In addition to mutations in m6A, each tumor’s m6A regulators had a different function [1**2**]  The role and regulatory mechanism of m6A regulator in cancer drug resistanceMALAT1YAPFOXO3ERRγCBX8STAT1and IRF1c-METTNFAIP3DUSP6DLGAP1-AS1PDK1SOD2STAT3β-CateninMERTK and BCL-2WIF-1JAK2USP1FZD10FOXM1Keap1ABCB1

Genes (14): ABCB1, CBX8, DUSP6, FOXM1, FOXO3, FZD10, JAK2, PDK1, SOD2, STAT3, TNFAIP3, USP1, WIF1, YAP1
Column: 12943_2022_Article_1680.nxml--Target_genes

Paper: PMC9749187
